Paper: PMC10311098
Source: Rummagene, which extracts columns of genes from supplementary tables. Genes are given as human symbols even where the study used another organism, and not in the table's order.

Column: mmc2.docx-0-Table_S1_List_of_qPCR_Primers
Caption: Multimedia component 2
Genes (7): ABCB1, ATP7A, ATP7B, CDH2, ERCC1, FN1, SLC31A2
